Gene lists read by software from the paper's tables and supplementary files (Rummagene). Names were converted to human gene symbols, whatever the organism studied; row order is not kept.

Genes (6): C1QC CYBB E2F2 HLA-G ITGAM TLR1
Column: PPN-34-55995.nxml-Table_2-geneID

Genes (5): C1QC E2F2 ITGAM TLR6 VSIG4
Column: PPN-34-55995.nxml-Table_2-Unnamed_8

Genes (19): ABCB1 CCN1 DNAJB1 G0S2 GSTT2 GSTT2B HMCN1 HSPA1A HSPA1B HSPA1L HSPA6 ITIH5 MSX1 NOTCH3 NR4A1 PMAIP1 PTGDR2 REM1 SMOC2
Column: PPN-34-55995.nxml-Table_3-Gene_symbol

Genes (5): CCN1 G0S2 HMCN1 HSPA1A HSPA6
Column: PPN-34-55995.nxml-Table_5-Description

Genes (9): DNAJB1 HMCN1 HSPA1A HSPA1B HSPA1L HSPA6 MSX1 PTPRB SMOC2
Column: PPN-34-55995.nxml-Table_5-Gene_symbol

Genes (5): DNAJB1 HSPA1A HSPA1B HSPA1L SMOC2
Column: PPN-34-55995.nxml-Table_5-Unnamed_4

Genes (7): DNAJB1 HSPA1A HSPA1B HSPA1L ITIH5 NOTCH3 SYNE2
Column: PPN-34-55995.nxml-Table_5-Unnamed_5

Paper: PMC12076128
